Gene lists read by software from the paper's tables and supplementary files (Rummagene). Names were converted to human gene symbols, whatever the organism studied; row order is not kept.

Genes (929): MGST3, NDUFA10, MYH9, PSMD1, DNAJC7, PAICS, NUP210, TUBGCP3, NUBP2, KRT16, PDHA1, MYO9B, ASCC3, HEXB, RPS9, GEMIN4, WDR36, TRIM4, UQCRFS1, CSNK1D, CTNNAL1, MDN1, MTX2, VIM, SLC25A4, GPI, GTF3C5, GANAB, NTPCR, MTREX, AHSA1, CSNK2A2, ATP5F1B, PDCD6, HSD17B12, TUBB8, CSNK1E, DDX3X, HNRNPA2B1, RPL14, SGPL1, RIOK2, RPS24, FAU, BOP1, SRP14, MCM6, RPL32, ATP5MG, KPNB1, AHCY, DHX16, NQO2, RPS12, TMED9, YEATS4, SYNCRIP, YWHAG, PDPK1, SAMHD1, PSMD3, NEFL, SOD1, RPS15A, MAOA, DNAJC11, SLC25A19, RPS11, SUCLG1, HS2ST1, HCFC1, SIRT5, RPA3, GTF3C4, GALC, NDUFS2, TUBB4B, PRPS1L1, SSR3, ARHGEF12, FAR1, HNRNPD, ATP5MK, NCBP1, SDHA, PTOV1, RPL19, PRKCSH, PELP1, SFPQ, ILF3, CRMP1, RPL4, SFXN3, ATP5F1D, CCDC47, DHX36, MCCC2, STAT1, SF3A3, SEC61A1, MYO1D, MELK, SLC16A1, IRS4, SULT1A1, NDUFS1, FUBP1, MSH6, RPS18, GLA, U2AF1, RPS23, SERPINH1, MRPL38, PSMC4, NCLN, RNMT, PEBP1, PRKD2, RPP30, SURF4, NDUFA12, DSP, MRPL37, PLP1, HACD3, HAX1, UPF1, CTNND1, UBL4A, MYO5A, RPS3, LPCAT1, TCP1, PSMD10, DHX37, RPL35A, SNRPD1, ADRA1D, SF3B2, DDX39B, IARS2, RPLP0, CTBP2, KCTD11, HNRNPUL1, PREB, PDE4DIP, SLC30A7, MCM3, HRNR, CS, CACYBP, EMD, CNP, UQCR10, RPL23, TBL2, PPP1CB, CCNT1, AP2S1, HSP90AB1, RPL31, SF1, SNRNP40, MATR3, MDH1, EIF3G, PSMC2, AP2A2, PES1, TRIP13, SUB1, PCID2, ATXN2L, SOAT1, HSP90AA1, THRAP3, RPL7, PLPP6, EIF4A3, TM9SF2, EEF1D, SARS2, HNRNPA3, MYO1B, MGMT, MRPL12, DMD, NT5DC2, GRWD1, XXYLT1, BMP2K, YME1L1, POLD1, HSPD1, DIS3, TUFM, RPS13, RPN2, NPM1, TXNDC5, FECH, IARS1, SLC25A6, RPS3A, RBM3, ELAVL1, KRT8, MBP, PGRMC2, RPN1, EDC3, CPVL, PI4K2B, PFKP, CORO1C, PDIA6, CD2BP2, RTRAF, DHX9, RPS15, SSR1, AFG3L2, COX4I1, PUF60, DNAJA1, KDM1A, H1-2, PTMA, NISCH, FAF2, DTNB, TUBB2A, AGPS, ACTL6A, ABHD12, PSMC1, CAD, PIGT, SFXN1, MRPL13, MIF, MCU, YBX1, FOXD4, EIF4G1, PRPF8, NONO, PDHB, NDUFS3, RPL18, RCC1, CPNE3, DDOST, ATAD3B, NUCLEOLIN, TIAL1, HADHA, YIF1B, TRIO, PRMT1, TMEM160, RPS2, YWHAB, HADHB, XRN2, RPS27, KPNA2, MCM4, QPCTL, GTF3C1, SLC37A4, KRT86, DICER1, PGD, PSMA2, HUWE1, RPS25, SF3B4, BRD4, KDELR2, PDE4D, DTNA, DDX47, DNAJA3, YWHAE, HNF1B, POLRMT, RHOT2, OLA1, AURKB, PCBP1, PI4K2A, H3-7, ARL1, MAP2K6, GTPBP4, SRPRA, AGK, RPL21, ERLIN2, SLC25A12, PSMA4, MMAB, SLC1A5, GSK3A, ACTBL2, PRKAG1, VARS1, ABCB1, TMEM205, NLRC5, AMOTL1, SDHB, LGALS3BP, RER1, FBL, TKT, SNRPA1, CDK9, MCM5, DDX21, SSR2, HNRNPR, HMGB2, SF3A1, YWHAZ, PPP1R10, RPL37A, SSBP1, RPL23A, ALDH18A1, GOPC, AIMP1, DDX18, SNTB1, YBX3, SDCBP, NOC3L, TMCO1, HSPA8, AURKA, MOGS, GAPDH, CCDC144A, RPL27, KRT1, KRT84, NDUFA5, GCDH, NDUFS5, CHUK, PRMT5, UTRN, FLOT1, BYSL, UBA1, HIP1, ACTB, STMN1, CSNK1A1, AAK1, DCAF7, BRD3, CAND1, PRDX1, SLC27A4, RCC2, DYNC1H1, TMSB10, EPPK1, PCNA, AUP1, ACTR2, ZCCHC3, EEF1G, ERH, PYCR2, G3BP1, H4C1, PDE10A, ATP2A2, SEC13, ALYREF, DDX17, ATP5F1A, SF3B6, LUC7L2, EEF2, ABCD3, TRRAP, ULK3, ASPM, DNAJA2, UQCRC2, TMPO, RPL28, UCHL1, DNAJB1, ATR, VDAC2, CKAP4, ABCE1, SMC1A, TAMM41, PKM, SCAMP2, TOMM40, RAPGEF2, QPCT, VCP, SLC25A15, SRPRB, SHMT2, MAPK3, PRKDC, AP2M1, XRCC6, EDIL3, APEX1, TRIM25, MAP3K6, PPIA, EEF1A2, TIMM17B, UQCC1, LMNB1, P4HB, GDI2, CIP2A, LAS1L, PIP4P1, PRKAA1, MRPS7, SRI, HSPA4, PEF1, MAP3K5, TXN, USP9X, DCP1A, LDHB, RADX, COX5B, HSDL1, RPLP1, ATP5PB, YTHDC2, TTN, BSG, RUVBL2, PTDSS1, RPP14, DAZAP1, DDB1, HMGB3, NME4, PRDX4, CAPN2, RBL1, ACAD11, HNRNPC, U2AF2, POLDIP2, BAG2, DERL1, NOP58, ACADVL, DARS1, EIF4B, NIPSNAP2, RPL24, UBR5, RUVBL1, NEK9, GCN1, SLFN11, SKP1, FAM20B, H1-10, TSR1, RPL13, HSPA5, RAB7A, ENO1, MOV10, COX6C, RPS5, IPO9, HNRNPAB, SNRPF, EBP, AGL, MYBBP1A, RPL35, XRCC5, ALDH9A1, PRDX6, RPS27L, HNRNPF, SLC25A11, RTN4, MDH2, KRT5, ARPC1B, NDUFA9, TBP, TXNDC12, GTF3C2, DPYSL2, RPSA, EIF3I, RPL5, SNRPA, NDUFB10, LDHA, PLD3, RPL8, GNB1, ETFA, ANP32A, MSI2, PEX10, ASH1L, VPS4A, NEFM, DHRS7B, RPS8, TP53, LMNA, STT3A, PABPC1, PGRMC1, CLN6, PIR, SMC2, SEC23B, TCOF1, PDE8B, RPL18A, CYCS, CTSA, EIF4A1, ECH1, SLC25A13, AAAS, PFN1, PELO, KRT85, HNRNPM, EPRS1, CKB, ACAA2, EFTUD2, MCM3AP, RHOT1, RBM14, TRAM1, HLA-B, TUBB, KDELR1, HSPA6, KRT6A, DDX20, TMEM109, MT-CO2, UBE2J1, ALDH3A2, RPL29, PTBP1, CYC1, RPS21, PGAM1, GART, ATAD3A, MARK2, HNRNPL, PRPF19, CPSF6, NAP1L1, KRT9, RBM39, CIROZ, NAP1L4, IPO5, SNRPE, NDUFA11, ACLY, SLC25A22, CCT2, NAMPT, CCT3, CEPT1, CTPS1, SLC18A2, PSMB2, KPNA6, SRSF1, SKIC8, CEACAM18, NME1, COL12A1, MARK3, HNRNPH1, HSP90B1, SSRP1, AP3D1, ABCB10, YBEY, NUP205, PFN2, INPP5F, MAPK1, CCAR2, YIPF5, NOP2, CLTC, SLC2A1, RTCB, KRTAP13-1, FASN, TMED10, FKBP4, SEC23A, PPA1, ATP5PO, DLG1, VPS4B, HMGA1, RPS16, S100B, PHB2, PDE8A, KHDRBS1, FARSA, NPEPPS, MAPK9, MYO1C, MT-ATP6, RBM4, DYRK1A, SCAMP3, UGGT1, MSI1, CCT7, LSM8, EIF2S1, IGF2BP1, DHX15, HSPH1, KRT14, DHX30, ERLIN1, TMEM106B, PHGDH, SEC16A, IGF2BP3, SF3B1, HSPA2, SSR4, TOP2A, DDX6, TMEM70, HNRNPDL, LTN1, ILF2, HCFC2, GSTP1, RPS20, HSPA9, TM9SF3, RCN2, HNRNPK, EWSR1, TIMM50, SLC25A3, BCKDK, HNRNPA0, GALK1, MRPL11, RBFOX2, EMC1, NIPSNAP1, AP2A1, RARS1, HSD17B4, NACA, UGDH, BORCS5, TLCD3A, C1QBP, LSM12, FN3KRP, RPL36, RPL3, PSMA5, NUFIP2, RPL34, TPP1, CECR2, RMDN3, CCT8, SKIC3, SF3B3, TSLIG3B, CANX, RPS7, UTP18, TRIM28, PRR14, RPS6KA1, MTHFD1, PLOD3, RPS6, TAP2, CALR, SLC25A5, RPS19, EEF1B2, PCBP2, SAMM50, RPL27A, SMARCA1, OAT, CHD1, POLR1A, DLD, VDAC1, GLUD1, RPL38, IRAK1, RTN3, ALDH1B1, PLOD1, PARP9, RPS14, FAM114A1, SMN1, TSLIG3A, PSMA6, PRDX3, RPP40, COX11, TUBA1C, TRMT2A, RPL15, CISD1, CTSC, HNRNPH2, FUS, AIFM1, PABPC4, UBAP2L, HNRNPA1, AP2B1, RPAP1, EIF3D, TMEM33, DARS2, RPL13A, RPL9, EIF2AK2, RSL1D1, SLC25A1, LRRC59, KRT2, SSB, EEF1A1, SNRPD3, PFKL, TPI1, RACK1, H1-3, PGM3, ESYT1, FANCI, LBR, CDC5L, MAGT1, NUP93, DCP1B, DNAJC10, TRMT10C, ECHS1, HSD17B11, IPO7, PDIA3, SMC4, SRSF3, WDR82, TECR, TTL, PGAM5, ENAH, ZC3H18, VDAC3, TUBB3, RPL30, SUCLA2, POMGNT2, TMEM43, PFKM, DHCR7, DDX1, CHCHD3, CAPZB, ANP32B, HNRNPU, PDK3, MBOAT7, CALU, IDH2, SEC24C, POLR2B, CCT5, SNRPD2, GTF2I, BRD2, ECI2, ATP5F1C, ACTG1, PRKAB1, CCT6A, PA2G4, PHB1, MAP3K15, SEC24B, ALDOA, GFAP, KRT6B, TOP3A, KRT10, HDLBP, MYO6, SNU13, BANF1, ICMT, ADAR, IMPDH2, BRIX1, SEC22B, HSPE1, RFX7, LANCL1, PARP1, MYL6, SMC3, PDXK, RPL12, RPLP2, EIF3B, HACL2, RPL22, YWHAH, COPB1, COPA, CKMT1A, PPP2R2A, STRAP, SND1, ACSL3, PSMD2, PPIB, YARS2, HBB, SRSF7, DPM1, CFL1, SERBP1, DDX5, PGK1, RPS27A, XPO1, EPCAM, NSUN2, TLE3, NUF2, AKAP8L, SRRM2, COXFA4, RPL11, RPL7A, RAI1, FANCD2, MACROH2A1, DCK, SLC25A21, SLC25A10, PPM1F, DKC1, PLRG1, ACADSB, RPS4X, LARP1, PPP6R1, GNL3, G6PC3, SNTB2, EFHC1, PDIA4, SNRNP200, RPS17, ATRAID, KRT18, SCRIB, RPL6, RBBP7, ACOT8, ACOT9, CCT4, PPP6C, PIGS, KHSRP, RPL10A, IGF2R, MCM7, ATP1A1, NOP56, STUB1, CTSB, HNRNPH3, GAGE12J, TUBB6, IMMT, P4HA1, SRSF11, RAN
Column: 41598_2020_64102_MOESM2_ESM.xlsx-peptides-Gene_names
Caption: complex23, and scribble22,25 were identified in the WT, but not NQQ samples (Supplementary Datas **S1**)  Supplementary Data 1

Genes (875): CEPT1, PDXK, RPS23, YWHAH, AFG3L2, GSK3A, CKB, UQCRFS1, EIF3D, MARK2, NAMPT, SYNCRIP, CSNK1A1, HSP90AB1, GEMIN4, IDH2, CSNK1E, TAMM41, KRT16, SSB, PARP1, NUP205, SNRPA1, GFAP, ERLIN2, PRKAA1, HADHB, SCRIB, RPL22, XXYLT1, STRAP, YEATS4, TXNDC5, RPL7, KRT1, RPS13, HSPD1, YARS2, CHCHD3, HSD17B11, POMGNT2, ATP5PB, SLC25A13, RNMT, PRKD2, PGM3, ILF3, IGF2BP1, TMEM205, RPS6KA1, IRS4, PCNA, NDUFS3, AP2A2, AURKB, KHDRBS1, MCU, PGRMC2, TMEM70, TUFM, SLC25A5, LMNA, CIP2A, TAP2, S100B, UTRN, SHMT2, ATP5MG, PUF60, FN3KRP, CCT4, DICER1, SDHA, PLRG1, TOMM40, KRT84, SFXN1, RAI1, ICMT, HNRNPUL1, CLTC, PKM, SRP14, COX5B, DHX37, NONO, DDX17, HSPA9, KPNA2, DCP1B, IPO5, UBAP2L, EFTUD2, FAU, TXNDC12, TRMT2A, RPS15, G3BP1, HEXB, H1-10, DDX5, SMC4, AURKA, SERBP1, COPB1, BRIX1, DNAJA3, VARS1, U2AF2, ILF2, HIP1, VPS4B, EPCAM, PEX10, MRPL11, MARK3, PDE10A, WDR82, PGAM5, CAD, LANCL1, BMP2K, MTHFD1, MSI1, INPP5F, ATP5F1C, BOP1, RPS11, NOP2, SLC16A1, KRT8, DHRS7B, HNF1B, MAPK1, PCID2, FANCI, RPS12, GAPDH, MCCC2, TMSB10, UGDH, AUP1, GSTP1, CCAR2, DCK, SURF4, HSPA6, SMC3, EFHC1, RPS6, MDH2, GCDH, VIM, SIRT5, CDK9, NOP58, HUWE1, ARL1, SEC23A, DARS2, ZC3H18, ACOT8, NUBP2, HSPA4, RPS20, ECH1, GRWD1, MGST3, FAR1, PFN1, DDX21, SEC24C, LMNB1, DHX15, DDX47, PIGS, CAND1, HNRNPR, MAP3K6, TLE3, BCKDK, RPL15, PSMD3, EEF1G, RPL6, SNRNP200, HNRNPM, BRD4, KPNB1, TMEM160, CS, MRPL38, LAS1L, SRRM2, SGPL1, RPS5, ALDH1B1, PDE4DIP, SLC2A1, QPCTL, ABCE1, HADHA, PPIA, NUCLEOLIN, CDC5L, AP2M1, ADAR, RPL29, KRTAP13-1, MIF, DDOST, NT5DC2, SFXN3, TLCD3A, RPS15A, KRT5, NUF2, TP53, NCBP1, EIF3I, PRDX4, YWHAZ, XRN2, CCDC144A, HSP90AA1, SEC61A1, UGGT1, DNAJC11, ACTBL2, HNRNPAB, ENO1, ANP32A, CSNK2A2, CHD1, TM9SF2, PES1, TPI1, TSLIG3A, RTCB, PRDX3, TRIM4, EIF4G1, SSRP1, HSD17B12, XPO1, RPL19, SCAMP3, SRSF3, ETFA, SLC37A4, CFL1, NDUFA12, COL12A1, TECR, RPSA, PTDSS1, CISD1, FAM114A1, SLC25A3, POLD1, RHOT2, SDCBP, DCAF7, PDHA1, MSH6, RTRAF, YWHAG, LDHB, PA2G4, AGPS, ACTL6A, NAP1L1, ATR, QPCT, ARHGEF12, CTNNAL1, RCN2, DERL1, PARP9, DPM1, CACYBP, CYCS, HNRNPK, SLC25A12, DARS1, PRKAG1, TRIM28, HSP90B1, ULK3, SEC16A, HACL2, SF3B1, COX6C, PSMC4, EPPK1, HSPA8, CCT5, CYC1, HSDL1, ACLY, MAPK9, TIAL1, PGK1, OLA1, RPP40, PDE4D, ATAD3A, ATP5F1D, CCDC47, SDHB, NPM1, XRCC6, PPP6C, MELK, AHCY, PPA1, PHB2, RPP30, PPP1CB, SRSF11, TIMM17B, NAP1L4, PPIB, COX4I1, PIGT, DKC1, MT-ATP6, CTBP2, POLR1A, ACOT9, SLC1A5, SRPRA, ABCB10, DNAJC7, MCM5, RPLP1, ATP5F1A, EEF2, DNAJA2, CLN6, GART, EMD, RPL10A, PEF1, RPL4, PPP1R10, PGRMC1, MRPL37, AIMP1, RPL21, LSM8, TRIO, PIP4P1, PFN2, VCP, NDUFS2, RAPGEF2, PELP1, RUVBL2, RPS16, SUCLA2, DLD, POLRMT, SMC1A, PRDX6, SSR1, PRR14, GTPBP4, RPL31, BRD2, LARP1, HNRNPF, IGF2BP3, TUBB3, RPS3A, ATP2A2, FOXD4, UBR5, SLC25A21, TMEM109, WDR36, OAT, RPL23A, DSP, ESYT1, CKAP4, RPL27A, RBL1, CTSC, KDM1A, RER1, ERH, RPL23, TMEM33, DYNC1H1, PDHB, MYO5A, SLC27A4, LDHA, PRMT1, PLP1, RPN1, ACAD11, HDLBP, PLPP6, EWSR1, ASH1L, EIF2S1, MYO9B, SEC22B, MAP3K15, PPP2R2A, KRT18, MCM4, PTMA, TMPO, NDUFA10, ABCB1, SKIC3, DDX6, RADX, SAMHD1, CAPZB, RPA3, CHUK, RCC1, ATAD3B, IRAK1, IPO9, SSR3, FAM20B, KHSRP, SRSF1, TKT, TOP3A, KRT9, RUVBL1, AIFM1, EBP, TM9SF3, FARSA, UQCC1, RPS21, P4HA1, MDN1, AGK, RPL35, SLC25A15, TRIM25, MACROH2A1, RBM14, DCP1A, LPCAT1, RTN3, HACD3, ALDH9A1, LRRC59, NLRC5, MCM6, MATR3, RPS19, FUBP1, XRCC5, HBB, TTN, APEX1, BRD3, PPM1F, IGF2R, SNU13, FBL, UBA1, HNRNPL, TOP2A, YBX1, UBE2J1, SKIC8, VDAC3, HNRNPD, GTF3C4, PLD3, MAGT1, PDCD6, NDUFA9, SUCLG1, MRPL13, NEK9, MBP, BYSL, COX11, RPL9, RPL35A, PSMC1, SOAT1, EIF4B, PELO, ALDOA, HNRNPU, MAPK3, ALDH18A1, SMN1, STT3A, SLC25A6, PEBP1, RPL18A, SEC23B, RPL28, RPS14, RPL3, GALC, NCLN, ACSL3, GANAB, BORCS5, YTHDC2, MTREX, SMARCA1, TRMT10C, BANF1, MAP3K5, LGALS3BP, TUBB, SF1, RPN2, AGL, GTF2I, PIR, DPYSL2, PSMD2, CNP, CCT2, UQCR10, HNRNPDL, CCT8, SLC25A10, ERLIN1, KRT6C, CTNND1, RPS18, KRT6B, FAF2, GTF3C5, RPS27L, MYO6, DNAJC10, PSMD10, SNRNP40, MTX2, ABHD12, EIF2AK2, MCM3AP, CPVL, HCFC1, NIPSNAP1, PSMA4, CPNE3, RPL36, PRKAB1, PRPF8, PI4K2A, PSMD1, SNRPD3, GNL3, TUBGCP3, PDE8B, FKBP4, FANCD2, SF3B2, RAB7A, RPL27, H1-3, PREB, SND1, POLR2B, EDIL3, NDUFS1, CORO1C, EIF3G, TXN, CALR, DNAJB1, ACTG1, EEF1A2, DTNB, RPL30, TIMM50, SF3B4, NEFM, CTPS1, SF3B3, TMEM43, RIOK2, COXFA4, ATXN2L, PDIA6, SSR2, H4C1, HSPH1, SF3A3, RPL5, TRIP13, EIF3B, ACTB, NQO2, KRT85, PSMC2, AP3D1, ACAA2, GNB1, MOGS, EPRS1, IARS2, POLDIP2, HMGB3, UPF1, MCM3, SNRPD2, CD2BP2, RPL24, SF3A1, NIPSNAP2, MT-CO2, CCNT1, RPS27, DHCR7, SRPRB, IARS1, SLC25A19, SLC18A2, NDUFS5, VDAC2, RPL38, SNTB1, PFKL, RPL34, NUFIP2, NME4, CTSA, LTN1, TMCO1, KCTD11, LBR, CRMP1, RBM39, MYO1B, AMOTL1, PSMA5, PI4K2B, IMMT, NOP56, MCM7, GDI2, G6PC3, DDB1, MAOA, ASPM, PYCR2, SOD1, SLFN11, SSBP1, RBM3, YWHAE, IMPDH2, SLC25A11, HNRNPH3, HSD17B4, VDAC1, SLC25A4, SFPQ, ANP32B, SLC25A22, YBEY, ALDH3A2, NISCH, SERPINH1, DHX16, DDX18, PRMT5, RPL32, ALYREF, SEC13, DDX20, GCN1, PDK3, SARS2, MAP2K6, HRNR, EEF1D, IPO7, NDUFB10, FECH, TSLIG3B, NTPCR, HNRNPH2, DHX9, PRKCSH, TMEM106B, RPL8, RPAP1, RHOT1, AP2A1, NME1, PAICS, PRDX1, ELAVL1, ACADSB, PABPC4, NOC3L, RCC2, MYBBP1A, CEACAM18, NDUFA5, RPLP2, DNAJA1, PSMB2, SUB1, CIROZ, MDH1, BSG, GTF3C1, CPSF6, RACK1, AAK1, PTOV1, SSR4, DMD, PHB1, PFKM, PSMA6, CCT7, SEC24B, ATRAID, HAX1, HSPA2, NUP210, PPP6R1, RPS9, MGMT, MOV10, VPS4A, H1-2, RPL11, PSMA2, HNRNPH1, PRKDC, PHGDH, THRAP3, RPS3, PGD, TBL2, FLOT1, ASCC3, KRT10, PDIA3, SNRPD1, YIPF5, ACADVL, RPS8, C1QBP, SCAMP2, SLC25A1, RPS7, AAAS, GPI, ACTR2, ECI2, PLOD1, RPS25, EDC3, PTBP1, SNRPF, P4HB, SLC30A7, ATP5MK, DAZAP1, TCP1, PLOD3, ABCD3, BAG2, SRSF7, AKAP8L, GAGE12J, NDUFA11, EMC1, HNRNPA0, SF3B6, DTNA, STAT1, GOPC, GALK1, DHX36, KRT6A, LSM12, TSR1, HCFC2, RPL13, MSI2, RPL14, ZCCHC3, RPS17, RPS2, SNTB2, PCBP1, YIF1B, RPL12, ARPC1B, NEFL, MYO1C, RAN, TUBB8, PDIA4, RPL37A, HNRNPA2B1, DIS3, SRI, KRT2, MRPS7, RARS1, ENAH, YME1L1, SMC2, PDE8A, ATP5PO, GTF3C2, STUB1, CECR2, AHSA1, SNRPE, PFKP, TUBB6, ATP5F1B, EEF1B2, UQCRC2, CANX, SKP1, RPL18, UBL4A, TRAM1, HSPA5, CAPN2, HS2ST1, SAMM50, TCOF1, MMAB, MBOAT7, TPP1, CTSB, HMGA1, NUP93, HNRNPA3, RTN4, MYO1D, EIF4A3, NSUN2, PRPF19, DLG1, TRRAP, CCT3, RPP14, DDX1, ECHS1, KDELR1, GLA, RMDN3, AP2S1, RPL7A, RSL1D1, TTL, UTP18, TMED10, COPA, UCHL1, RPS24, FASN, RFX7
Column: 41598_2020_64102_MOESM3_ESM.xlsx-Pulldown_proteinQuant-Gene_names
Caption: and scribble22,25 were identified in the WT, but not NQQ samples (Supplementary Datas S1, **S2**)  Supplementary Data 2

Paper: PMC7190626
